Paper: PMC10234370
Gene lists read by software from the paper's tables and supplementary files (Rummagene). Names were converted to human gene symbols, whatever the organism studied; row order is not kept.

Column: SCI2023-6400162.nxml--Genes
Caption: (Thermo, Shanghai). Primer Premier 5.0 (Sangon Biotech, Shanghai) was used to design gene primers (**Table 1**)  Primers of the genes in this studyPCNAReverse primerBAXBcl-2COL-2ACANTNF-αIL-6MMP-3β-Actin
Genes (6): ACAN, BAX, BCL2, IL6, MMP3, PCNA
